Paper: PMC2792230
Gene lists read by software from the paper's tables and supplementary files (Rummagene). Names were converted to human gene symbols, whatever the organism studied; row order is not kept.

Column: 1471-2164-10-573-S1.XLS-Robust_TFs-Unnamed_29
Caption: using genome-wide TF binding data [6], TF knockout data [5] and gene expression data [**1**]  Additional file 1The lists of robust TFs, fragile TFs and their cooperative TFs  Click here for file
Genes (7): CST6, ARRB1, PIMREG, RFX1, SLC6A3, NFYC, OTUB1
